Paper: PMC2824055
Source: Rummagene, which extracts columns of genes from supplementary tables. Genes are given as human symbols even where the study used another organism, and not in the table's order.

Column: v1.xml-Table_3-MMP
Genes (7): MMP8, MMP2, MMP14, MMP12, MMP9, MMP3, MMP7
